Paper: PMC7831653 (part 3 of 5)
Source: Rummagene, which extracts columns of genes from supplementary tables. Genes are given as human symbols even where the study used another organism, and not in the table's order.

Column: mmc5.xlsx-Marker_genes_T_subclusters-gene
Caption: (proli_CD4: CCR7, ribosomal genes), and memory-like CD4+ T cells (memory_CD4: IL7R, CD69) (Figure 3B; **Table S4**)  Table S4. Marker Genes of T Cell Subclusters, T Cell Exhaustion and ISG and Signatures, CSEA of CD4+ T Cell Clusters, DE Genes of Severe versus Mild Neuro-COVID, Related to Figures 3 and S2Sheet 1 named Marker genes T subclusters: Marker genes of the T cell subclusters. Average logFC threshold was set to 0.1 and minimal percentage of expressing genes in either of the two populations to 0.1. All genes with an adjusted p value above 0.05 were removed. Only genes with a positive average log fold change were retained. avg_logFC - natural log fold change of the average expression between the corresponding cluster and all remaining clusters; pct.1 - percentage of cells with the gene detected in the corresponding cluster; pct.2 - percentage of cells with the gene detected in all remaining clusters; p_val_adj - adjusted p value (based on Bonferroni method). Sheet 2 named Marker genes exhaustion and ISG: T cell exhaustion and interferon-stimulated gene (ISG) signatures. Interferon-stimulated genes (ISG) from Wilk et al. (Wilk et al., 2020) that were used for the ISG signature heatmap in Figure 3C and markers of T cell exhaustion from Singer et al. (Singer et al., 2016) (Dysfunction and Activation module), Chihara et al. (Chihara et al., 2018) and Tirosh et al. (Tirosh et al., 2016) that were used for the T cell exhaustion signature in Figure 3E and Figure S2. Sheet 3-4: CSEA Neuro-COVID versus IIH (sheet 3) and Neuro-COVID versus VE (sheet 4) in CD4+ T cells. Summary of the CSEA enrichment score, the total number of cells in the leading edge, which drive the enrichment of the specific signature, the enrichment in the leading edge that demonstrates how enriched the leading edge is for Neuro-COVID cells compared to the total cell population, the corrected p value, which is the p value for positive enrichment (Neuro-COVID versus IIH/VE) and the negative p value, which is the corrected p value for negative enrichment (IIH/VE versus Neuro-COVID). Sheet 5-7: DE genes in severe versus mild Neuro-COVID in TcMeta (sheet 5), DCMeta (sheet 6) and monoMeta (sheet 7) clusters. Average logFC threshold was set to 0.1 and minimal percentage of expressing genes in either of the two populations to 0.1. All genes with an adjusted p value above 0.05 were removed. A positive average logFC value shows a higher expression in severe Neuro-COVID, a negative average logFC value shows a higher expression in mild Neuro-COVID. All mitochondrial and ribosomal genes were removed. avg_logFC - natural log fold change of the average expression between the corresponding cluster in severe Neuro-COVID and the corresponding cluster in mild Neuro-COVID; pct.1 - percentage of cells with the gene detected in the corresponding cluster in severe Neuro-COVID; pct.2 - percentage of cells with the gene detected in mild Neuro-COVID; p_val_adj - adjusted p value (based on Bonferroni meth [...]
Genes (2381): A1BG AAK1 AASDHPPT AATF ABCF1 ABHD17A ABHD3 ABI3 ABRACL ABTB1 ACAA1 ACAA2 ACAP1 ACAP2 ACBD3 ACIN1 ACP5 ACTB ACTG1 ACTN4 ACTR2 ACTR3 ACYP1 ADA ADA2 ADAM10 ADAM19 ADAR ADD1 ADD3 ADGRE5 ADH5 ADI1 ADK ADRB2 ADRM1 ADSL ADSS2 AFF1 AGFG1 AGTRAP AHCTF1 AHNAK AIDA AIF1 AIMP1 AIP AKAP13 AKAP9 AKIRIN1 AKIRIN2 AKNA AKT1 AKTIP ALDH9A1 ALG13 ALKBH7 ALOX5AP ALYREF ANAPC5 ANK3 ANKRD10 ANKRD11 ANKRD12 ANKRD13A ANKRD13D ANKRD17 ANKRD36 ANKRD36C ANKRD39 ANKRD44 ANP32A ANP32B ANP32E ANTKMT ANTXR2 ANXA1 ANXA11 ANXA2 ANXA2R ANXA4 ANXA5 ANXA6 ANXA7 AOAH AP1S1 AP2B1 AP2M1 AP2S1 AP3D1 AP3M2 AP3S1 APBB1IP APEX1 APLP2 APMAP APOBEC3C APOBEC3G APOBEC3H APOL1 APOL2 APOL3 APOL6 AQP3 ARAP2 ARCN1 ARF1 ARF3 ARF5 ARFGEF1 ARGLU1 ARHGAP15 ARHGAP18 ARHGAP25 ARHGAP30 ARHGAP35 ARHGAP4 ARHGAP45 ARHGAP9 ARHGDIA ARHGDIB ARHGEF1 ARHGEF3 ARHGEF6 ARID1A ARID1B ARID4A ARID4B ARID5A ARID5B ARIH2 ARL14EP ARL4C ARL6IP5 ARL8A ARLN ARMC10 ARMH1 ARPC1A ARPC1B ARPC2 ARPC3 ARPC4 ARPC5 ARPC5L ARPP19 ARRB2 ARRDC3 ASCC3 ASXL1 ASXL2 ATF4 ATF7IP ATF7IP2 ATIC ATM ATOSA ATOX1 ATP11B ATP1B3 ATP2A3 ATP2B1 ATP2B4 ATP5F1B ATP5F1C ATP5F1D ATP5F1E ATP5IF1 ATP5MC2 ATP5MC3 ATP5ME ATP5MF ATP5PD ATP6V0B ATP6V0E2 ATP6V1D ATP6V1F ATP6V1G1 ATP8B2 ATRX ATXN1 ATXN2L ATXN7L3B AURKAIP1 AZI2 B2M B3GAT3 BAD BAG1 BANF1 BATF BAX BAZ1A BAZ1B BBLN BBX BCAS4 BCL11B BCL2 BCL2L11 BCL7C BCLAF1 BECN1 BEX2 BEX3 BEX4 BFAR BICDL1 BIN1 BIN2 BIRC3 BIRC6 BLOC1S1 BLOC1S2 BLOC1S4 BLTP1 BNIP3L BOD1L1 BORCS5 BORCS7 BPTF BRD1 BRD2 BRD4 BRD7 BRI3 BRK1 BSG BST2 BTG1 BTG2 BTG3 BTN3A1 BTN3A2 BTN3A3 BUB3 BUD31 BZW1 C11orf68 C12orf57 C12orf75 C16orf54 C1D C1GALT1 C1QBP C1orf122 C1orf162 C6orf62 CAB39 CACYBP CALCOCO2 CALM1 CALM2 CALM3 CALR CAMK2D CAND1 CANX CAP1 CAPG CAPN1 CAPN2 CAPNS1 CAPRIN1 CAPZA1 CAPZB CARD16 CARD8 CARHSP1 CARS1 CARS2 CASK CASP1 CASP3 CASP4 CASP8 CAST CAT CBLB CBLL1 CBR1 CBX3 CBX4 CCAR1 CCDC107 CCDC12 CCDC167 CCDC186 CCDC28A CCDC32 CCDC59 CCDC66 CCDC69 CCDC85B CCDC88C CCDC91 CCL4 CCL5 CCM2 CCND2 CCND3 CCNDBP1 CCNI CCNL1 CCNQ CCNY CCR2 CCR4 CCR5 CCR7 CCS CCSER2 CCT2 CCT3 CCT5 CCT6A CCT7 CCT8 CD164 CD2 CD247 CD27 CD28 CD2AP CD2BP2 CD37 CD38 CD3D CD3E CD3G CD4 CD40LG CD44 CD46 CD47 CD48 CD5 CD52 CD53 CD55 CD58 CD59 CD6 CD63 CD69 CD7 CD74 CD79B CD81 CD82 CD84 CD8A CD8B CD96 CD99 CDC123 CDC14A CDC25B CDC37 CDC42 CDC42EP3 CDC42SE1 CDC42SE2 CDC73 CDCA7 CDK2AP2 CDKN1B CDKN2D CDR2 CDV3 CEBPB CEBPD CELF2 CEMIP2 CENPC CEP350 CEP57 CERK CFAP97 CFDP1 CFL1 CFLAR CHCHD1 CHCHD10 CHCHD2 CHCHD5 CHCHD7 CHD1 CHD3 CHD4 CHD8 CHD9 CHLSN CHMP1A CHMP2A CHMP4B CHMP5 CHMP7 CHST11 CHST12 CHURC1 CIAO2B CIB1 CIRBP CIRSR CISD3 CISH CITED2 CKAP2 CKLF CKS2 CLDND1 CLEC2B CLEC2D CLIC1 CLIC3 CLINT1 CLIP1 CLNS1A CLPTM1L CLTA CLTB CLTC CMC1 CMC2 CMIP CMPK2 CMTM3 CMTM6 CMTM7 CMTM8 CMTR1 CNN2 CNOT1 CNOT2 CNOT6L CNP CNST CNTRL COA1 COA4 COA5 COA6 COMMD4 COMMD7 COMMD8 COMT COMTD1 COPA COPE COPS2 COPS5 COPS9 COPZ1 CORO1A CORO1B COTL1 COX5A COX5B COX6A1 COX6B1 COX6C COX7A2 COX7B COX8A CPA5 CPNE1 CPNE3 CPNE7 CREB1 CREBRF CREBZF CREM CRIP1 CRTC3 CRYBG1 CSDE1 CSGALNACT2 CSK CSNK1A1 CSNK1G2 CSNK2A2 CST7 CSTB CTBP1 CTBS CTCF CTDNEP1 CTLA4 CTSA CTSB CTSC CTSD CTSS CTSW CTSZ CTU1 CUL3 CUTA CXCR3 CXCR4 CXCR6 CXorf38 CYB561D2 CYBA CYBC1 CYFIP2 CYLD CYRIB CYSLTR1 CYTH4 CYTIP DAP DAPP1 DBF4 DBI DBNL DBP DCAF11 DCP2 DCTN1 DCTN3 DCUN1D5 DCXR DDAH2 DDB2 DDHD1 DDIT3 DDIT4 DDOST DDRGK1 DDT DDX17 DDX21 DDX24 DDX39A DDX3X DDX46 DDX5 DDX6 DDX60 DDX60L DECR1 DEF6 DEGS1 DEK DENND10 DENND1B DENND2D DENR DERL1 DESI1 DGCR6L DGKA DGKZ DHPS DHX29 DHX36 DHX58 DHX9 DIAPH1 DIP2A DMTF1 DNAJA1 DNAJA2 DNAJB6 DNAJB9 DNAJC1 DNAJC15 DNAJC21 DNAJC8 DNM2 DNMT1 DNPEP DNPH1 DOCK10 DOCK11 DOCK2 DOCK8 DOK2 DPP4 DPP7 DPY30 DR1 DRAP1 DSTN DTNBP1 DTX3L DUS1L DUSP16 DUSP2 DUSP23 DYNC1H1 DYNC1I2 DYNC1LI1 DYNLL1 DYNLL2 DYNLRB1 DYNLT1 DYNLT3 DYRK1A DYRK2 EAPP EBPL ECE1 ECH1 ECHS1 ECI1 EDF1 EED EEF1A1 EEF1B2 EEF2 EEIG1 EFHD2 EGR1 EHD1 EID1 EID2 EIF1 EIF1AY EIF2AK2 EIF2S1 EIF2S2 EIF2S3 EIF3A EIF3E EIF3G EIF3H EIF3I EIF3K EIF3L EIF4A3 EIF4E2 EIF4E3 EIF4EBP2 EIF4G2 EIF5A ELF1 ELK3 ELK4 ELMO1 ELOB ELOVL5 EMB EMC2 EMC7 EML4 EMP3 ENO1 ENSA EOMES EPB41 EPC1 EPS15 EPSTI1 ERAP2 ERBIN ERGIC2 ERN1 ERP29 ESCO1 ESYT2 ETFA ETFB ETHE1 ETS1 ETV6 ETV7 EVI2B EVL EXOC2 EXOSC6 EZH2 EZR F2R FABP5 FAM107B FAM111A FAM117A FAM120A FAM174C FAM50A FAM78A FAM89B FANK1 FAS FAU FBXO6 FBXW7 FCMR FDPS FDX1 FERMT3 FGD3 FGFBP2 FGFR1OP2 FHIP2A FIBP FIS1 FKBP11 FKBP1A FKBP3 FKBP5 FKBP8 FLNA FLT3LG FMNL1 FNBP1 FNBP4 FNDC3A FOXN2 FOXO1 FOXP1 FOXP3 FRG1 FRMD4B FRYL FUS FUT8 FXYD5 FYB1 FYN FYTTD1 G3BP1 G3BP2 GABARAPL2 GADD45B GALK1 GALM GALNT1 GAPDH GATA3 GBP1 GBP2 GBP3 GBP4 GBP5 GCC2 GCH1 GCHFR GET3 GFUS GGA1 GIMAP1 GIMAP2 GIMAP4 GIMAP6 GIMAP7 GIMAP8 GIPC1 GIT2 GLCCI1 GLG1 GLIPR1 GLIPR2 GLRX GLRX3 GLRX5 GLS GLTP GMFG GNAI2 GNAS GNB1 GNB2 GNG2 GNG5 GNLY GNPDA1 GNPTAB GOLGA4 GOLGA8A GOLGA8B GOLGB1 GON4L GOSR1 GPBP1 GPI GPKOW GPR155 GPR171 GPR174 GPR183 GPR65 GPRIN3 GPSM3 GRAP2 GRB2 GRHPR GRK2 GRK6 GSDMD GSPT1 GSR GSTK1 GSTO1 GSTP1 GTF2B GTF2H3 GTF2H5 GTF2I GTF3A GTF3C6 GTPBP6 GUK1 GYG1 GYPC GZMA GZMH GZMK GZMM H1-10 H1-2 H1-3 H1-4 H2AC25 H2AJ H2AZ1 H2AZ2 H3-3A H3-3B H4C3 HACD4 HAGH HAPLN3 HAUS3 HAVCR2 HAX1 HBP1 HCLS1 HCST HDAC1 HDDC2 HDGF HDIP1 HDLBP HEBP2 HECA HELB HELZ HELZ2 HERC1 HERC5 HERC6 HERPUD1 HERPUD2 HEXD HIF1A HIGD2A HINT1 HINT2 HIPK1 HIVEP2 HLA-A HLA-B HLA-C HLA-DMA HLA-DPA1 HLA-DPB1 HLA-DQB1 HLA-DRA HLA-DRB1 HLA-E HLA-F HM13 HMGA1 HMGB1 HMGB2 HMGN1 HMGN2 HNRNPA2B1 HNRNPA3 HNRNPAB HNRNPC HNRNPD HNRNPDL HNRNPF HNRNPH1 HNRNPH3 HNRNPK HNRNPL HNRNPR HNRNPU HNRNPUL1 HOOK3 HOPX HP1BP3 HPCAL1 HPGD HPRT1 HSBP1 HSD17B11 HSH2D HSP90AA1 HSP90AB1 HSP90B1 HSPA1A HSPA4 HSPA5 HSPA8 HSPD1 HSPE1 HTATIP2 HUWE1 IAH1 IBTK ICAM2 ICAM3 ICE1 ICOS ID2 ID3 IDH2 IDH3G IDS IER2 IFI16 IFI27 IFI27L2 IFI35 IFI44 IFI44L IFI6 IFIH1 IFIT1 IFIT2 IFIT3 IFIT5 IFITM1 IFITM2 IFITM3 IFNAR1 IFNAR2 IFNG IFNGR1 IFT25 IFT38 IGBP1 IK IKZF1 IKZF2 IKZF3 IL10RA IL16 IL18R1 IL2RA IL2RB IL2RG IL32 IL6R IL6ST IL7R IMMT IMP3 INPP5D INSIG1 IP6K2 IPCEF1 IQGAP1 IQGAP2 IRF1 IRF2 IRF3 IRF7 IRF9 ISG15 ISG20 IST1 ITGA4 ITGAE ITGAL ITGB1 ITGB1BP1 ITGB2 ITGB7 ITK ITM2A ITM2B ITM2C ITPA ITPR2 ITSN2 IVNS1ABP JADE2 JAK1 JAK3 JAKMIP1 JAML JMJD1C JOSD2 JPT1 JTB JUN JUNB JUND KANSL1 KAT6A KAT8 KCMF1 KCNAB2 KDELR1 KDELR2 KDM2A KDM5A KDSR KGD4 KHDRBS1 KIAA0040 KIF20B KIF2A KIF5B KLF13 KLF2 KLF3 KLF6 KLRB1 KLRC4 KLRD1 KLRG1 KMT2A KMT2B KMT2C KMT2E KMT5B KPNB1 KRAS KRR1 KTN1 L3MBTL3 LAG3 LAIR2 LAMP1 LAMP3 LAMTOR2 LAMTOR4 LAP3 LAPTM5 LARP1 LASP1 LAT LAX1 LBH LBR LCK LCP1 LCP2 LDHA LDHB LDLRAP1 LEF1 LENG1 LENG8 LEPROTL1 LETMD1 LFNG LGALS1 LGALS3 LGALS3BP LGALS9 LIMA1 LIMD2 LIMS1 LINS1 LITAF LMAN1 LMNB1 LNPEP LPAR6 LPGAT1 LPIN2 LPXN LRBA LRP10 LRPAP1 LRRFIP1 LSM12 LSM2 LSM5 LSM6 LSM7 LSM8 LSP1 LTAP1 LTB LTN1 LUC7L3 LY6E LY9 LY96 LYAR LYPLA1 LYSMD2 LYST M6PR MACF1 MACROH2A1 MAD1L1 MAF MAL MALT1 MAML2 MAN1A2 MAN2A1 MANF MAP1LC3B MAP2K2 MAP3K1 MAP3K2 MAP3K5 MAP4 MAP4K1 MAP4K4 MAPK1 MAPKAPK2 MAPRE2 MARCHF2 MARCHF7 MARCHF9 MARCKSL1 MARK3 MAST4 MAT2B MATK MAZ MBD2 MBNL1 MBP MBTPS1 MCL1 MCUB MDFIC MDH1 MDH2 MDM2 ME2 MED13 MED15 MED6 MED8 MEI1 METTL26 METTL4 METTL8 MFAP1 MGAT4A MGAT5 MIA2 MIA3 MIB2 MICOS10 MIDN MIEN1 MIER1 MIS18BP1 MITD1 MKNK2 MLEC MLLT6 MOB1A MOB2 MORC3 MOSPD3 MOV10 MPC2 MPG MPHOSPH10 MPHOSPH8 MPRIP MPST MRFAP1 MRPL10 MRPL17 MRPL28 MRPL33 MRPL34 MRPL41 MRPL51 MRPL52 MRPL54 MRPL57 MRPS11 MRPS15 MRPS18B MRPS31 MRPS34 MRPS6 MSH3 MSL3 MSN MSRB2 MT-ATP6 MT-ATP8 MT-CO1 MT-CO2 MT-CO3 MT-CYB MT-ND1 MT-ND2 MT-ND3 MT-ND4 MT-ND4L MT-ND5 MT1E MT1F MT1X MT2A MTDH MTERF4 MTHFD2 MTPN MVP MX1 MX2 MXD4 MYBL1 MYC MYCBP2 MYD88 MYDGF MYH9 MYL12A MYL12B MYL6 MYO1F MYO1G MYO5A MYO9B MZT2A MZT2B N4BP1 N4BP2 N4BP2L2 NAA38 NAA50 NABP1 NACA NAMPT NAP1L1 NAP1L4 NAPA NAPRT NASP NBEAL2 NBN NCF1 NCF4 NCK1 NCK2 NCKAP1L NCOA3 NCOA4 NCOA7 NCOR1 NCOR2 NCR3 NDFIP1 NDUFA1 NDUFA11 NDUFA12 NDUFA13 NDUFA2 NDUFA3 NDUFA9 NDUFAB1 NDUFB1 NDUFB10 NDUFB11 NDUFB2 NDUFB3 NDUFB4 NDUFB5 NDUFB7 NDUFB8 NDUFC1 NDUFC2 NDUFS2 NDUFS5 NDUFS6 NDUFS7 NDUFS8 NDUFV2 NECAP2 NEDD8 NELFCD NELL2 NENF NFATC2 NFATC2IP NFATC3 NFE2L2 NFKB1 NFKBIA NFKBIZ NHERF1 NHLRC3 NIBAN1 NICOL1 NIFK NIN NIPBL NKG7 NKTR NLRC3 NLRC5 NLRP1 NME3 NMI NMRAL1 NMRK1 NMT1 NOC3L NOL11 NOL7 NOL8 NOP10 NOSIP NPDC1 NPM1 NR3C1 NRBP1 NRDC NSA2 NSD1 NSD3 NSG1 NSMCE3 NSUN6 NT5C NT5C3A NTAN1 NUB1 NUCB2 NUCKS1 NUCLEOLIN NUDT1 NUDT22 NUDT5 NUFIP2 NUMA1 NUP42 NUP98 NUTF2 OAS1 OAS2 OAS3 OASL OAZ1 OCIAD1 OCIAD2 ODC1 ODF2L OFD1 OGA OGDH OGFR OGT OLA1 OPTN ORAI1 OSBPL8 OSTC OSTF1 OTUD5 OTULIN OXNAD1 P2RY10 P2RY8 P4HB PABPC1 PABPN1 PACS1 PAFAH1B1 PAG1 PAIP2 PAK2 PAPOLA PARK7 PARP1 PARP10 PARP11 PARP12 PARP14 PARP4 PARP8 PARP9 PARVG PASK PATL2 PAXBP1 PAXX PBDC1 PBRM1 PBXIP1 PCBP1 PCED1B PCGF5 PCID2 PCM1 PCMTD1 PCNX1 PCSK7 PDAP1 PDCD1 PDCD10 PDCD2 PDCD4 PDCD7 PDE3B PDE4B PDE7A PDIA6 PDLIM2 PDZD11 PEBP1 PET100 PFDN5 PFKL PFKP PFN1 PGAM1 PGGHG PGK1 PGLS PGP PGS1 PHACTR2 PHB2 PHC3 PHF10 PHF11 PHF19 PHF20L1 PHF3 PHIP PHKB PHPT1 PHTF2 PIH1D1 PIK3IP1 PIK3R1 PILRB PIM1 PIM2 PIM3 PIP4K2A PITHD1 PITPNC1 PJA2 PKM PKN1 PLAAT3 PLAAT4 PLAC8 PLEC PLEK PLEKHF1 PLEKHJ1 PLEKHO1 PLIN2 PLP2 PLSCR1 PMAIP1 PMF1 PML PMVK PNISR PNN PNP PNPT1 PNRC1 POLR1D POLR1H POLR2A POLR2F POLR2L POM121C POMP POU2F2 PPA1 PPDPF PPHLN1 PPIA PPIB PPIL4 PPIP5K2 PPM1G PPM1K PPM1M PPP1CA PPP1CC PPP1R10 PPP1R12A PPP1R14B PPP1R18 PPP1R35 PPP1R7 PPP2R2A PPP2R2D PPP2R5A PPP2R5C PPP4C PPP4R2 PPP4R3A PPP6R1 PPP6R2 PPP6R3 PRDM1 PRDM2 PRDX1 PRDX5 PRDX6 PRELID1 PREX1 PRF1 PRKACB PRKAG2 PRKAR1A PRKCA PRKCB PRKCH PRKCQ PRKD2 PRKDC PRKRIP1 PRKX PRMT2 PRNP PRP4K PRPF38B PRPF40A PRR5 PRRC2B PRRC2C PSIP1 PSMA1 PSMA2 PSMA3 PSMA4 PSMA5 PSMA7 PSMB1 PSMB2 PSMB3 PSMB4 PSMB6 PSMB7 PSMB8 PSMB9 PSMC5 PSMC6 PSMD11 PSMD13 PSMD14 PSMD4 PSMD7 PSMD8 PSMD9 PSME1 PSME2 PSME3IP1 PSMG2 PSTPIP1 PTBP3 PTEN PTGER2 PTGER4 PTGES3 PTMA PTMS PTP4A2 PTPN1 PTPN11 PTPN18 PTPN2 PTPN22 PTPN4 PTPN6 PTPRA PTPRC PTPRE PTPRJ PTRHD1 PTTG1 PUF60 PUM1 PURA PYCARD PYHIN1 PYM1 QKI R3HDM2 R3HDM4 RAB11FIP1 RAB1B RAB21 RAB27A RAB29 RAB33A RAB35 RAB37 RAB3GAP1 RAB5IF RAB8A RAB8B RAB9A RABAC1 RABEP1 RABGAP1L RABL6 RAC1 RAC2 RACK1 RAD21 RAD23B RALA RALBP1 RALY RAN RANBP2 RAP1A RAP1B RAP1GDS1 RAP2B RAPGEF1 RASA2 RASA3 RASAL3 RASGRP1 RASGRP2 RASSF1 RASSF2 RBBP4 RBBP6 RBBP7 RBCK1 RBIS RBL2 RBM17 RBM25 RBM26 RBM33 RBM38 RBM39 RBM43 RBM8A RBPJ RBX1 RCAN3 RCSD1 RDH14 RDX RECQL REEP5 REL RER1 RERE RESF1 REST REXO2 RFC1 RFLNB RGCC RGL4 RGS1 RGS10 RGS19 RHOA RHOC RHOF RHOG RHOH RIC3 RIF1 RIGI RILPL2 RIOK3 RIPOR2 RNASEH2B RNASEH2C RNASET2 RNF10 RNF113A RNF145 RNF149 RNF166 RNF167 RNF181 RNF187 RNF19A RNF213 RNF214 RNF7 RNPEPL1 ROCK1 RORA RPA3 RPL10 RPL10A RPL11 RPL12 RPL13 RPL13A RPL14 RPL15 RPL17 RPL18A RPL19 RPL21 RPL22 RPL22L1 RPL23 RPL23A RPL24 RPL27 RPL27A RPL28 RPL29 RPL3 RPL30 RPL31 RPL32 RPL34 RPL35 RPL35A RPL36 RPL36A RPL37 RPL37A RPL38 RPL39 RPL4 RPL5 RPL7 RPL7A RPL7L1 RPL9 RPLP0 RPLP2 RPS10 RPS12 RPS13 RPS14 RPS15 RPS16 RPS17 RPS18 RPS19 RPS19BP1 RPS2 RPS20 RPS21 RPS23 RPS24 RPS25 RPS26 RPS27 RPS27A RPS27L RPS28 RPS29 RPS3A RPS4X RPS5 RPS6 RPS6KA1 RPS6KA3 RPS6KA5 RPS8 RPS9 RPSA RRAGC RRBP1 RRP36 RRP7A RSAD2 RSBN1 RSBN1L RSRC2 RSRP1 RTF1 RTF2 RTKN2 RTP4 RTRAF RUNX3 RUVBL1 S100A10 S100A11 S100A4 S100A6 S100PBP S1PR4 SAMD3 SAMD9 SAMD9L SAMHD1 SAMSN1 SAP18 SAP30L SARAF SASH3 SAT1 SATB1 SBNO2 SCAMP2 SCAND1 SCGB3A1 SCML4 SDF2L1 SDF4 SDHA SEC11A SEC11C SEC14L1 SEC61B SEC61G SEL1L3 SELENOK SELENOS SELENOT SELENOW SELL SELPLG SEM1 SEMA4D SENP6 SENP7 SEPHS2 SEPTIN1 SEPTIN6 SEPTIN7 SEPTIN9 SERBP1 SERF2 SERINC1 SERINC5 SERP1 SERPINB1 SERPINB6 SERTAD1 SESN3 SET SETD2 SETX SF1 SF3B1 SF3B5 SF3B6 SFPQ SFSWAP SFT2D1 SGTB SH2D1A SH2D2A SH3BGRL SH3BGRL3 SH3GLB1 SH3GLB2 SH3KBP1 SH3YL1 SHFL SHISA5 SHKBP1 SHMT2 SHPRH SIGIRR SINHCAF SIPA1 SIRAL2 SIRPG SIRT7 SIT1 SKA2 SKAP1 SLA SLA2 SLAMF1 SLAMF6 SLAMF7 SLC25A28 SLC25A3 SLC25A5 SLC25A6 SLC2A4RG SLC35D2 SLC38A1 SLC38A2 SLC39A10 SLC3A2 SLC4A7 SLC5A3 SLC75A1 SLC9A9 SLF1 SLFN12L SLFN5 SLK SLTM SLX9 SMAD4 SMAP1 SMAP2 SMARCA2 SMARCA5 SMARCC1 SMARCE1 SMC3 SMC4 SMC5 SMC6 SMCHD1 SMG1 SMG7 SMS SNF8 SNRNP35 SNRNP70 SNRPB SNRPB2 SNRPD1 SNRPD3 SNRPF SNRPG SNRPN SNTB2 SNU13 SNW1 SNX2 SNX20 SNX5 SNX6 SOCS1 SOCS3 SOD1 SOD2 SORL1 SOS1 SP100 SP110 SP140 SP140L SPAG9 SPATA13 SPATS2L SPCS3 SPINT2 SPOCK2 SPPL2A SPTAN1 SPTBN1 SPTLC2 SPTY2D1 SQLE SQOR SQSTM1 SRA1 SRGN SRI SRM SRP14 SRP72 SRPK1 SRPK2 SRRM2 SRRT SRSF2 SRSF3 SRSF4 SRSF5 SRSF7 SRSF9 SSB SSBP1 SSBP4 SSH2 SSNA1 SSR3 SSR4 SSU72 ST6GAL1 ST8SIA4 STAG2 STAM STAT1 STAT2 STAT3 STAT4 STAT5A STAT5B STAU1 STIM2 STING1 STK10 STK11 STK17A STK17B STK24 STK38 STK39 STK4 STMN1 STMP1 STOM STOML2 STX16 STX17 STX8 STXBP2 SUB1 SUCLG1 SUGT1 SUMO1 SUMO2 SUMO3 SUN2 SUPT16H SUPT4H1 SUPT5H SURF1 SURF4 SUSD3 SUZ12 SVBP SVIP SYF2 SYNCRIP SYNE1 SYNE2 SYNRG SYTL1 SYTL2 SYTL3 TAB2 TACC3 TADA3 TAF10 TAF15 TAF1D TAGAP TAGLN2 TALDO1 TANK TAOK1 TAP1 TAP2 TAPBP TARBP1 TARS1 TASOR TAX1BP1 TBC1D1 TBC1D10C TBC1D15 TBC1D4 TBCB TBCC TBL1XR1 TC2N TCEA1 TCF25 TCF7 TCIRG1 TECR TENT5C TERF2IP TES TESC TESPA1 TEX264 TFAM TFDP1 TFG TGFB1 TGFBR2 TGIF1 TGOLN2 THAP11 THAP12 THAP7 THEM4 THEMIS THOC3 THOC7 THRAP3 THUMPD1 TIA1 TIAL1 TIFA TIGIT TIMM8B TIMMDC1 TIMP1 TIPARP TIPRL TKT TLE4 TLE5 TLK1 TLN1 TM9SF2 TM9SF3 TMA7 TMBIM6 TMC6 TMC8 TMCO1 TMED2 TMEM109 TMEM123 TMEM126B TMEM140 TMEM154 TMEM156 TMEM160 TMEM167A TMEM170A TMEM183A TMEM203 TMEM208 TMEM238 TMEM243 TMEM258 TMEM259 TMEM50A TMEM59 TMEM63A TMF1 TMOD3 TMPO TMSB10 TMSB4X TMX4 TNFAIP3 TNFAIP8 TNFRSF14 TNFRSF18 TNFRSF1A TNFRSF1B TNFRSF25 TNFRSF4 TNFSF10 TNFSF12 TNFSF13B TNFSF8 TNIP1 TNKS2 TOMM20 TOP1 TOR1AIP1 TOX TPD52 TPGS1 TPI1 TPM3 TPM4 TPP1 TPR TPST2 TPT1 TRADD TRAF1 TRAF3IP3 TRAF5 TRAFD1 TRANK1 TRAPPC1 TRAPPC10 TRAPPC2L TRAT1 TRIB2 TRIM14 TRIM21 TRIM22 TRIM25 TRIM28 TRIM38 TRIM56 TRIM69 TRIP12 TRIR TRPC4AP TSC22D3 TSC22D4 TSEN54 TSHZ2 TSLIG1 TSPAN14 TSPAN32 TSPAN5 TSPO TSR3 TTC14 TTC39C TTN TUBA1B TUBB4B TULP4 TUT4 TUT7 TWF1 TWF2 TXK TXLNG TXN TXNDC12 TXNDC15 TXNDC17 TXNIP TXNL1 TXNL4A TXNRD1 TYMP U2AF1L4 U2SURP UBA6 UBAC1 UBAC2 UBALD2 UBASH3A UBB UBC UBE2A UBE2B UBE2D2 UBE2E3 UBE2H UBE2K UBE2L3 UBE2L6 UBE2M UBE2N UBE2Q1 UBE2R2 UBE2S UBE2Z UBL3 UBL5 UBLCP1 UBR2 UBR5 UBTF UBXN1 UBXN11 UBXN4 UCP2 UFC1 UFD1 UGCG UGP2 UHRF2 UPF3A UPP1 UQCC2 UQCR10 UQCR11 UQCRFS1 UQCRH UQCRQ URI1 USF2 USP1 USP10 USP15 USP18 USP25 USP34 USP36 USP47 USP48 USP9X UTRN UXS1 VAMP5 VAMP8 VASP VCF1 VCP VCPIP1 VDAC1 VDAC2 VDAC3 VEGFB VIM VMA21 VMP1 VPS13A VPS13C VPS26B VPS28 VPS36 VTI1B WAC WAPL WAS WASF2 WASHC3 WDR1 WDR74 WDR82 WDR83OS WHAMM WIPF1 WIPI2 WNK1 WSB1 WWP1 XAF1 XBP1 XCL2 XIAP XPO1 XPO6 XRCC5 XRN1 XRN2 YBX1 YBX3 YIPF3 YIPF4 YME1L1 YPEL3 YPEL5 YTHDF2 YWHAB YWHAE YWHAH YWHAQ YWHAZ YY1 ZAP70 ZBP1 ZBTB24 ZBTB38 ZBTB7A ZBTB7B ZC3H13 ZC3H15 ZC3H7A ZC3HAV1 ZCCHC2 ZCRB1 ZDHHC12 ZDHHC20 ZDHHC24 ZDHHC3 ZEB2 ZFAND5 ZFC3H1 ZFP36L1 ZFP36L2 ZFPM1 ZFX ZMAT2 ZNF101 ZNF106 ZNF107 ZNF207 ZNF217 ZNF22 ZNF24 ZNF267 ZNF281 ZNF292 ZNF394 ZNF428 ZNF644 ZNF655 ZNF683 ZNF688 ZNF706 ZNF708 ZNF721 ZNF800 ZNFX1 ZNHIT1 ZNHIT3 ZNRF1 ZNRF2 ZRANB2 ZYX

Column: mmc5.xlsx-Marker_genes_exhaustion_and_ISG-ISG
Genes (97): ADAR B2M BATF2 BST2 C1S CASP1 CASP8 CCRL2 CD47 CD74 CMPK2 CMTR1 CNP CSF1 CXCL10 CXCL11 DDX60 DHX58 EIF2AK2 ELF1 EPSTI1 GBP2 GBP4 GMPR HELZ2 HERC6 HLA-C IFI27 IFI30 IFI35 IFI44 IFI44L IFIH1 IFIT2 IFIT3 IFITM1 IFITM2 IFITM3 IL15 IL4R IL7 IRF1 IRF2 IRF7 IRF9 ISG15 ISG20 LAMP3 LAP3 LGALS3BP LPAR6 LY6E MOV10 MVB12A MX1 NCOA7 NMI NUB1 OAS1 OASL OGFR PARP12 PARP14 PARP9 PLSCR1 PNPT1 PROCR PSMA3 PSMB8 PSMB9 PSME1 PSME2 RIPK2 RNF31 RSAD2 RTP4 SAMD9 SAMD9L SELL SLC25A28 SP110 STAT2 TAP1 TDRD7 TENT5A TMEM140 TRAFD1 TRIM14 TRIM21 TRIM25 TRIM26 TRIM5 TXNIP UBA7 UBE2L6 USP18 WARS1

Column: mmc5.xlsx-Marker_genes_exhaustion_and_ISG-Singer_dysfunction_module
Genes (95): ASAP1 ATP6V0D1 B3GNT2 BCL3 BCL6 BRAP CABLES1 CACNB3 CAMK2D CCNG2 CCR7 CD19 CD5 CD74 CERK CLN6 CRTC3 CSNK1D DTWD1 EIF3F EML4 FAM168B FAS FBXL20 FOXO1 FRRS1 GATA3 GNA13 GPR132 GPR35 IER5 IFI30 IFT80 IKZF2 IL2RG INSYN2B ISCU ITGAE JAK2 KDM4B KDM5B KLF3 LATS2 LGMN MAP2K7 MKRN1 MTMR3 MYB NDUFV1 NOTCH2 NPEPPS NR4A1 NSMCE1 OSBPL11 PARP3 PCGF5 PHC2 PIAS2 PIGH PIM3 PINK1 PIP4P1 PNRC1 POU2AF1 QRICH1 RAB2A RARA RASGEF1B RASSF2 RELB RNF149 SCIN SEC24B SGPP1 SH2B3 SLAMF6 SLAMF7 SLC25A33 SLC28A2 SLC2A6 SNTB1 SNX18 SPI1 SPRY1 SWAP70 TAMALIN TBC1D22B TMEM243 TNIP1 TRAT1 TUBB2B UTP15 WTAP YPEL3 ZFP62

Column: mmc5.xlsx-Marker_genes_exhaustion_and_ISG-Singer_activation_module
Genes (93): AAR2 ABHD10 ACAT2 ACOT8 ACTR10 ADAT3 ALDH3A2 ANAPC15 ANAPC5 ARPP19 ASRGL1 CCDC127 CDCA7L COG2 COG4 COMMD10 COMMD3 CTCF CYB5B DNAAF2 DNAJC14 DOHH DPCD DPH6 DPY30 DRG2 DYNC1LI1 EHBP1L1 EIF2D EIF4E2 ERP44 ETFBKMT EXOSC4 FARSB FKBP2 GGH GIMAP7 GMPPB GPAA1 GRPEL1 H1-2 HAUS5 HMGB1 HSPA1B INIP KLHL27 KPNB1 LAMTOR1 LMAN1 LRRK1 LSM4 MAVS MRPL16 MTG1 MYG1 NAGLU NEU3 NUDT16L1 PAOX PARL PEX19 PMPCB POFUT2 PTCD1 PUF60 RAD18 RAD50 RBM18 REEP4 REXO2 RIT1 SARS2 SDF2L1 SEPHS1 SLBP SLC35A1 SLC9A8 SNAPC1 SSBP1 STX18 TAF6 TARDBP TBCC TCEA1 THUMPD3 TMEM167A TSPAN4 TYK2 USF1 VMP1 VPS53 ZBTB38 ZDHHC6

Column: mmc5.xlsx-Marker_genes_exhaustion_and_ISG-Chihara_IL27_coinhibitory_module
Genes (245): ABCA1 ABCB9 ACADL ADAM19 ADAM8 ADAM9 AGPAT3 AHNAK AHR ALCAM ALDOC ANXA2 ANXA3 APLP1 ARHGAP18 ARL5A ARMCX3 ASB2 ATF6 ATP6V0D2 AUH BCL2L15 BNIP3 C3 CCR2 CCR5 CD68 CD93 CDH17 CDK6 CELA1 CERCAM CHAC1 CHIT1 CHST11 CHST2 CLIP3 COPZ2 CREB3L2 CTSA CXCL10 CYSLTR1 CYSLTR2 DAPK2 DCLK1 DDR1 DHX58 DST EAF2 EGLN3 ELMO2 EMILIN2 EMP1 ENPP2 ENTPD1 ERN1 ERO1A ETS1 ETV6 EVA1B FAM20A FFAR2 FGL2 FILIP1 FLOT1 FNDC3A FRMD4B GABARAPL1 GADD45G GALC GATM GBE1 GBP3 GBP6 GCNT1 GEM GEMIN8 GGTA1 GIMAP7 GJA1 GLRX GMFG GNB5 GOLGA7 GPM6B GPR65 GPT2 GSTM1 GZMB HAVCR2 HEXB HHAT HHEX HIF1A HOPX HPSE ID2 IER3 IFIH1 IFITM1 IFITM3 IGF2BP2 IL10 IL10RA IL12RB1 IL13RA1 IL1R1 IL1R2 IL21 IL2RA IL2RB IL33 IL6ST IMPA2 INHBA IRF1 IRF4 IRF8 IRF9 ISG15 ISG20 KAT6B KCTD11 KLF10 KLRC2 KLRD1 KSR1 LAG3 LAMP2 LAT2 LGALS3 LGALS3BP LILRB4 LITAF LPAR3 LPXN LRRK1 LTBP3 LY75 MAF MAP3K5 MED12L MXI1 MYO10 NAMPT NDRG1 NEB NEDD4 NEK6 NFIA NFIL3 NIBAN2 NKG7 NXPE3 OAS2 OCIAD2 OIT3 OLFM1 OSR2 OVOL2 PADI2 PARP14 PDPN PGLYRP1 PHACTR2 PIK3AP1 PIWIL2 PKP2 PLAC8 PLEKHF1 PLEKHO2 PLOD2 PLPP2 PPME1 PPP1R3B PRDM1 PREX1 PRF1 PROCR PRSS2 PTPN3 PYGL RAB11FIP5 RAB27A RAB31 RBP1 RGS1 RHOC RHOQ RIPK3 RIPOR2 RORC RUNX2 S100A4 S100A6 SDC1 SDC4 SDCBP2 SEC24D SELENOM SELP SERPINB9 SKAP2 SLAMF7 SLC2A3 SLC39A14 SLC41A2 SLC4A11 SLC66A3 SLC7A3 SNX10 SPATS2 SPECC1 SPP1 SQOR SRGAP3 STAT1 STAT3 STOM STYK1 SYT11 TBX21 TCP11L2 TGFB3 TIGIT TIMP1 TMCC3 TMEM163 TNFRSF8 TNFSF9 TPBG TPD52 TRIB3 TTC39B TTC39C TUBB6 TULP4 UPP1 USP18 VIM VLDLR VMP1 WDR54 ZBP1 ZEB2

Column: mmc5.xlsx-Marker_genes_exhaustion_and_ISG-Tirosh_exhaustion
Genes (28): ATP1B3 CD200 CD27 CRTAM CXCL13 EGR2 EIF3L FAM3C FDFT1 HLA-DMA IFI16 INPP5F KCNK5 MYO7A PARK7 RGS2 RNF19A SH2D1A SLA THADA TIGIT TMBIM6 TNFRSF1B TNFRSF9 UQCRC1 WARS1 XCL2 ZC3H7A

Column: mmc5.xlsx-Marker_genes_exhaustion_and_ISG-Canonical_exhaustion
Genes (11): CD226 CTLA4 HAVCR2 ICOS LAG3 MAF PDCD1 PRDM1 TIGIT TNFRSF4 TNFRSF9
